Paper: PMC3442357
Gene lists read by software from the paper's tables and supplementary files (Rummagene). Names were converted to human gene symbols, whatever the organism studied; row order is not kept.

Column: v1.xml-Table_2-Locus
Genes (6): G6PD, GALP, ITGA4, MMP25, MMP26, TPM4

Column: v1.xml-Table_3-Locus
Genes (14): ABO, ACKR1, ALOX5, BAK1, CDK6, CSF3, EPO, HBB, HFE, MYB, PRKAG2, SH2B3, TFR2, TFRC
